Paper: PMC13597260
Gene lists read by software from the paper's tables and supplementary files (Rummagene). Names were converted to human gene symbols, whatever the organism studied; row order is not kept.

Column: DataSheet1.pdf-2-Gene_name
Genes (17): ACTA2, COL12A1, COL1A1, COL1A2, CTHRC1, DCN, EEF1A1, HAS2, MMP1, MMP2, MMP9, NR3C1, TGFB1, TIMP1, TIMP2, VDR, VTN
